Paper: PMC5269474
Source: Rummagene, which extracts columns of genes from supplementary tables. Genes are given as human symbols even where the study used another organism, and not in the table's order.

Column: v1.xml-Table_1-Unnamed_12
Genes (8): CASP3, CDKN2AIP, CFAP96, CFAP97, RWDD4, TENM3, TRAPPC11, UFSP2

Column: v1.xml-Table_2-Gene
Genes (7): ACSL1, CASP3, CDKN2AIP, CENPU, ING2, RWDD4, TENM3
